Gene lists read by software from the paper's tables and supplementary files (Rummagene). Names were converted to human gene symbols, whatever the organism studied; row order is not kept.

Genes (41): AHR, CD14, CD160, CD19, CD1C, CD22, CD244, CD247, CD33, CD3D, CD3G, CD4, CD68, CD79A, CD79B, CD8A, CD8B, CLEC4C, CSF1R, EOMES, FCER1A, FCGR3A, GATA3, HLA-DRA, HLA-DRB1, HLA-DRB5, ID2, IL7R, ITGAM, ITGAX, MRC1, MS4A1, NCAM1, NCR1, NRP1, PF4, PTPRC, RUNX3, SLC4A1, TBX21, TCF7
Column: Table3.XLSX-Sheet1-Supplementary_Table_3_Cellular_markers_for_cellular_annotation
Caption: Click here for additional data file

Paper: PMC10288867
